Paper: PMC11749126
Source: Rummagene, which extracts columns of genes from supplementary tables. Genes are given as human symbols even where the study used another organism, and not in the table's order.

Column: lnac049_suppl_Supplementary_Material.docx-1-Name
Genes (11): GAPDH, DGAT2, CD59, ATF4, BCL2, BAX, DDIT3, BLOC1S1, BAK1, ATF6, DNAJB9
